Paper: PMC7902881
Gene lists read by software from the paper's tables and supplementary files (Rummagene). Names were converted to human gene symbols, whatever the organism studied; row order is not kept.

Column: Table_4.xlsx-Foglio1-Unnamed_15
Caption: predicted CADD score (v1.3) ≥ 20 and a frequency in GME population ≤ 1% (**Supplementary Table S4**)  Shortlist of top 12 exome-derived candidate genes and variants shared among the two analyzed siblings. SIFT: T, tolerated; D, deleterious; Polyphen: B, benign; PD, probably damaging. FLAG, FrequentLy mutAted Gene, as described by Shyr et al. (2014, 2017)  Click here for additional data file
Genes (12): ANKRD36C, IK, KRT4, P4HA2, PCDHB16, PCDHB3, PCDHB7, RBP3, SDK2, SLC22A4, SNX2, TTN

Column: Table_2.XLSX-linkage_region_variants-Unnamed_7
Caption: between the affected siblings: 9 were located within gene exons and 6 were non-synonymous (**Supplementary Table S2**)  Exome variants within the critical linkage region and shared between the two affected siblings  Click here for additional data file
Genes (11): ACSL6, ADAMTS19, CHSY3, FNIP1, HINT1, IRF1, P4HA2, RAD50, RAPGEF6, SLC22A4, SLC22A5

Column: Table_3.xlsx-Foglio1-Unnamed_11
Caption: variants in 25 genes were found, including SLC22A4 c.338G>A (p.C113Y) and P4HA2 c.1316G>A; (p.Arg439Gln) (**Supplementary Table S3**)  List of exome-derived candidate non-synonymous/splicing variants shared among the two analyzed siblings. SIFT: T, tolerated; D, deleterious; Polyphen: B, benign; PD, probably damaging. FLAG, FrequentLy mutAted Gene, as described by Shyr et al. (2014, 2017)  Click here for additional data file
Genes (25): ANKRD36C, CEL, ESRRA, FSCB, GGTLC2, IK, KRT4, LRRK2, MADCAM1, MIS18BP1, NEFH, NOP14, P4HA2, PABPC3, PCDHB10, PCDHB16, PCDHB3, PCDHB7, PLIN4, RBP3, SDK2, SLC22A4, SNX2, SPTBN5, TTN

Column: Table_1.XLSX-Foglio1-Unnamed_3
Caption: known to have mapping issues due to the presence of segmental duplications and/or pseudogenes (**Supplementary Table S1**)  Coding sequence coverage of 92 known NSHL-causing genes in exome data  Click here for additional data file
Genes (87): ACTG1, BDP1, BSND, CABP2, CCDC50, CD164, CDC14A, CDH23, CEACAM16, CIB2, CLDN14, CLIC5, COCH, COL11A2, CRYM, DCDC2, DIABLO, DIAPH1, DMXL2, ELMOD3, EPS8, EPS8L2, ESPN, ESRRB, EYA4, GIPC3, GJB2, GPSM2, GRXCR1, GRXCR2, GSDME, HGF, HOMER2, ILDR1, KARS1, KCNQ4, KITLG, LHFPL5, LOXHD1, LRTOMT, MARVELD2, MCM2, MET, MSRB3, MYH14, MYH9, MYO15A, MYO3A, MYO6, MYO7A, NARS2, OSBPL2, OTOA, OTOF, OTOG, OTOGL, P2RX2, PCDH15, PJVK, PNPT1, POU4F3, PTPRQ, RDX, RIPOR2, S1PR2, SERPINB6, SIX1, SLC17A8, SLC22A4, SLC26A4, SLC26A5, STRC, SYNE4, TBC1D24, TECTA, TJP2, TMC1, TMEM132E, TMIE, TMPRSS3, TNC, TPRN, TRIOBP, TSPEAR, USH1C, WFS1, WHRN
